Gene lists read by software from the paper's tables and supplementary files (Rummagene). Names were converted to human gene symbols, whatever the organism studied; row order is not kept.

Genes (29): CD44 CEACAM1 CEACAM3 CEACAM5 CEACAM7 CEACAM8 DSG3 ITGA10 ITGA11 ITGA2 ITGA2B ITGA3 ITGA4 ITGA5 ITGA6 ITGA7 ITGA8 ITGA9 ITGAM ITGB1 ITGB2 ITGB3 ITGB5 ITGB6 ITGB7 ITGB8 OCLN PDPK1 RAP1A
Column: 13046_2021_1946_MOESM4_ESM.docx-0-Unnamed_0
Caption: Finally, ITGAV targets concordantly altered in both PaCa506**1**  Additional file 4: Supplementary Table 1. Changes in expression of genes involved in cell surface interaction of PaCa 5061 and BxPC3 xenograft tumors. Supplementary Table 2. Clinico-pathological data of patients with pancreatic adenocarcinoma correlated with ITGAV, pSMAD2, STAT1 and HLA-DR

Genes (118): ACTA2 ADAM10 ADAM12 BSG CD2 CD4 CD46 CD48 CD55 CD74 CDH1 CDH2 CDK8 CNN2 CTSS DAPK1 E2F4 FGFBP1 FLG FN1 FYB1 GBP2 HFE HLA-A HLA-B HLA-C HLA-DMA HLA-DMB HLA-DOA HLA-DOB HLA-DPA1 HLA-DPB1 HLA-DQA1 HLA-DQA2 HLA-DQB1 HLA-DQB2 HLA-DRA HLA-DRB1 HLA-DRB4 HLA-DRB5 HLA-E HLA-G HSPG2 ICAM1 IFNG IRF1 IRF2 JAG1 JAK1 KIF3B KLK13 KLK7 LAMA2 LAMA3 LAMA5 LAMB1 LAMC1 LMO7 LTBP1 LUM MALT1 MID1 MMP1 MMP10 MMP12 MMP13 MMP14 MMP15 MMP16 MMP17 MMP2 MMP20 MMP24 MMP3 MMP7 MMP9 MT2A MUC4 NEDD4L NID1 OAS1 OCLN OSBPL1A PAK1 PARD3 POSTN PPM1A PPP1CA PPP1CB PTAFR RAP1B RIPK2 SERPINE1 SKIL SLCO4C1 SMAD1 SMAD2 SMAD3 SMAD4 SMAD6 SMAD7 SMAD9 SNAI1 SNAI2 SPP1 STAT1 STUB1 TGFB1 TGFB2 TGFBI TGFBR1 TGFBR2 TGFBR3 TIMP2 TRIM22 TWIST1 TWIST2 VIM
Column: 13046_2021_Article_1946.nxml--Gene_Symbol
Caption: of interest were defined and categorized into groups according to their functional context (Table **1**)  Selected gene expression changes in PaCa 5061 xenograft tumors upon ITGAV KD. FDR adjusted P-values < 0.10 are highlighted (bold font)TGF-β signalingCDK8E2F4LTBP1NEDD4LPARD3PPM1APPP1CAPPP1CBRAP1BSERPINE1SKILSMAD1SMAD2SMAD3SMAD4SMAD6SMAD7SMAD9STUB1TGFB1TGFB2TGFBITGFBR1TGFBR2TGFBR3Epithelial-mesenchymal transitionACTA2ADAM10ADAM12BSGCDH1CDH2FGFBP1FLGFN1HSPG2JAG1KLK13KLK7LAMA2LAMA3LAMA5LAMB1LAMC1LUMMMP1MMP10MMP12MMP13MMP14MMP15MMP16MMP17MMP2MMP20MMP24MMP3MMP7MMP9MUC4NID1OCLNPOSTNSNAI1SNAI2SPP1TWIST1TWIST2VIMImmune statusCD2CD4CD46CD48CD55CD74CNN2CTSSDAPK1FYBGBP2HLA-AHLA-BHLA-CHLA-DMAHLA-DMBHLA-DOAHLA-DOBHLA-DPA1HLA-DPB1HLA-DPB2HLA-DQA1HLA-DQA2HLA-DQB1HLA-DQB2HLA-DRAHLA-DRB1HLA-DRB4HLA-DRB5HLA-EHLA-GHLA-HICAM1IFNGIRF1IRF2JAK1KIF3BLMO7MALT1MID1MT2AOAS1OSBPL1APAK1PTAFRRIPK2SLCO4C1STAT1TIMP2TRIM22

Paper: PMC8235815
